Paper: PMC7437939
Source: Rummagene, which extracts columns of genes from supplementary tables. Genes are given as human symbols even where the study used another organism, and not in the table's order.

Column: 12920_2020_764_MOESM4_ESM.xlsx-Table_S3-Table_S3_Pathogenic_and_likely_pathogenic_variants_in_the_CIPA_patient_after_DNA_genomic_analysis; 12920_2020_764_MOESM4_ESM.xlsx-Table_S5-Table_S5_Function_of_genes_with_at_least_one_pathogenic_or_likely_pathogenic_variant_on_CIPA_patient
Caption: Genotyping was performed through PCR reaction of 54 SNPs located into **1**  Additional file 4: Table S1. Studied mutations of the NTRK1 gene, and their PCR conditions. Table S2. TSO full gene list. Table S3. Pathogenic and likely pathogenic variants in the CIPA patient after DNA genomic analysis. Table S4. Pathogenic variants, probably pathogenic variants and VUS in the CIPA patient after DNA genomic analysis. Table S5. Function of genes with at least one pathogenic or likely pathogenic variant on CIPA patient. Table S6. Full list of the pain matrix genes
Genes (45): ABCA1, ABCA4, AFG3L2, APBB1, ATP7A, BHLHE23, CHRND, COL6A3, CRYGC, CYP26A1, DYSF, EDC4, FAAH, FANCI, FERMT1, FUT2, GRM6, HYDIN, IDUA, IL17RB, KMT2C, KMT5A, KRT31, KRT38, LIPC, MAST4, MTCH2, MUC4, MUC6, MYH13, MYH3, NDUFA6, NTRK1, OBSCN, PCNT, PLCZ1, PRSS3, RGS9, SLC19A3, SLX4, SPATA31F1, SPTBN2, TEKT2, ZFHX4, ZNF644

Column: 12920_2020_764_MOESM4_ESM.xlsx-Table_S4-Unnamed_5
Genes (98): ABCA1, ABCA4, AFG3L2, ANKRD26, APBB1, AR, ATP7A, ATP7B, ATXN3, BHLHE23, CACNA2D1, CDC27, CHD1L, CHRNA3, CHRND, CNDP1, COL6A3, CORIN, CRYGC, CYP26A1, DCP1B, DENND4B, DISC1, DYSF, E2F4, EDC4, F7, FAAH, FAM8A1, FANCI, FERMT1, FRG1, FUT2, GLE1, GPC3, GRK1, GRM6, HLA-DRB1, HLA-DRB5, HYDIN, IDUA, IGFBP7, IL17RB, KCNN3, KDM6B, KIF21A, KIR2DL4, KMT2C, KMT5A, KRT31, KRT38, LAMA5, LIPC, MAGI1, MAML3, MAP3K15, MAP3K4, MAST4, MEF2A, MICB, MPRIP, MTCH2, MUC2, MUC4, MUC6, MYH13, MYH15, MYH3, MYO9B, NBPF1, NDUFA6, NEK1, NTRK1, NUDC, OBSCN, PCNT, PHLDA1, PKD1L1, PLCZ1, POU4F2, PRSS3, PTPRQ, RB1CC1, RGS9, SLC19A3, SLX4, SP9, SPATA31F1, SPTBN2, SYNE1, TBP, TEKT2, THAP11, TRDN, TRPC4, ZFHX4, ZNF384, ZNF644

Column: 12920_2020_764_MOESM4_ESM.xlsx-Table_S6-Table_S6_Full_list_of_the_pain_matrix_genes
Genes (84): ASIC1, ASIC2, BDKRB1, BDKRB2, BDNF, CACNA1A, CACNA1B, CACNA1C, CACNA1D, CACNA1E, CACNA1F, CACNA1G, CACNA1H, CACNA1I, CACNA1S, CACNA2D1, CCL2, CNR1, CNR2, CX3CR1, GABRA1, GABRA2, GABRA3, GABRA4, GABRA6, GABRB1, GABRB2, GABRB3, GABRE, GABRG2, GABRQ, GDNF, GRIA1, GRIA2, GRIA3, GRIA4, GRIN1, HAX1, HTR3A, IL12A, IL12B, IL18, IL1A, IL1B, IL6, KCNQ1, KCNQ2, KCNQ3, KCNQ4, KCNQ5, LIF, MT-CO2, NGF, NTRK1, OPRD1, OPRK1, OPRM1, P2RX3, P2RX4, P2RX7, PLA2G1B, PLA2G2A, PLA2G4A, PLA2G6, PLA2G7, SCN10A, SCN11A, SCN8A, SCN9A, TACR1, TLR2, TLR4, TNF, TRPA1, TRPC1, TRPC3, TRPC4, TRPC6, TRPC7, TRPM8, TRPV1, TRPV2, TRPV3, TRPV4
